Paper: PMC8291857
Source: Rummagene, which extracts columns of genes from supplementary tables. Genes are given as human symbols even where the study used another organism, and not in the table's order.

Column: KBIE_A_1840731_SM8706.docx-0-gene
Caption: Supplemental Material  Click here for additional data file
Genes (65): APBB1IP, BLK, C16orf54, C1S, CAMK4, CCDC69, CCL19, CCL23, CCR4, CCR5, CD1C, CD1E, CD2, CD226, CD27, CD3E, CD3G, CD40LG, CD48, CD5, CD52, CD96, CLEC10A, CLEC4C, CLEC9A, CNR2, CRTAM, CSF3, CST7, DTHD1, FCER2, FCRL1, FCRL3, FCRL5, FCRLA, GIMAP7, GPR171, GPR183, GRAP2, GZMM, IKZF1, IL12B, IL16, IL7R, ITK, JAML, JCHAIN, KLRB1, MS4A1, PYHIN1, SAMD3, SCML4, SH2D1A, SIT1, SLFN12L, SPN, TCL1A, TESPA1, TEX11, THEMIS, TRAT1, TREML2, UBASH3A, XCR1, ZNF831
